Paper: PMC11384015
Source: Rummagene, which extracts columns of genes from supplementary tables. Genes are given as human symbols even where the study used another organism, and not in the table's order.

Column: media-2.xlsx-Table_S4-Unnamed_6
Genes (25): PLSCR4, SPDYE4, ACSF2, PMS2, AMIGO2, EME1, STAG3, MRPL27, NUFIP2, LRRC59, OR5L1, NSUN5, POM121, FASN, NF1, LRRC37A, ZXDC, PVRIG, PXDNL, PLOD2, PLS1, RSAD1, TAF13, ZAN, TRIM50
